Paper: PMC11268126
Source: Rummagene, which extracts columns of genes from supplementary tables. Genes are given as human symbols even where the study used another organism, and not in the table's order.

Column: mmc1.docx-1-Affected_gene
Genes (7): BBS12, LEPR, MC3R, PCSK1, POMC, SH2B1, SIM1
